Paper: PMC12494781
Source: Rummagene, which extracts columns of genes from supplementary tables. Genes are given as human symbols even where the study used another organism, and not in the table's order.

Column: 41598_2025_Article_18196.nxml-Table_4-Func_Num
Genes (5): ATP5PF F2 F3 F5 F7

Column: 41598_2025_Article_18196.nxml-Table_5-Func_Num
Genes (5): F10 F11 F12 F8 F9
